Paper: PMC9038792
Gene lists read by software from the paper's tables and supplementary files (Rummagene). Names were converted to human gene symbols, whatever the organism studied; row order is not kept.

Column: 41698_2022_Article_271.nxml--Gene
Caption: 4. Next, we fit a multivariate linear regression model including uterine disease status (Table **2**)  Pathway agnostic linear regression of genomic loss of heterozygosityEstimate (95%CI)FBXW7NF1BRCA2RB1CDKN2ACDKN2BMYCDAXXUterine LMS
Genes (8): BRCA2 CDKN2A CDKN2B DAXX FBXW7 MYC NF1 RB1
